Paper: PMC11499110
Source: Rummagene, which extracts columns of genes from supplementary tables. Genes are given as human symbols even where the study used another organism, and not in the table's order.

Column: DataSheet1.pdf-0-Gene
Genes (6): IL1R2 CXCL2 CCL2 IL6 CXCR2 IL10
